Paper: PMC9489104
Gene lists read by software from the paper's tables and supplementary files (Rummagene). Names were converted to human gene symbols, whatever the organism studied; row order is not kept.

Column: dddt-16-3145.nxml--Target
Caption: 15 core targets based on the degree in the PPI network are listed in **Table 6**  Top 15 Targets in PPI NetworkAKT1TP53TNFSTAT3MAPK3SRCJUNIL6ACTBMAPK1EGFRIL1BINSCTNNB1CASP3
Genes (15): ACTB, AKT1, CASP3, CTNNB1, EGFR, IL1B, IL6, INS, JUN, MAPK1, MAPK3, SRC, STAT3, TNF, TP53
